Paper: PMC8678127
Source: Rummagene, which extracts columns of genes from supplementary tables. Genes are given as human symbols even where the study used another organism, and not in the table's order.

Column: fimmu-12-765741.nxml--GENE
Genes (5): IL17A NFAT5 IFNG MAPK14 SGK1
